Paper: PMC12274816
Source: Rummagene, which extracts columns of genes from supplementary tables. Genes are given as human symbols even where the study used another organism, and not in the table's order.

Column: BLOODA_ADV-2024-015335-mmc1.pdf-8-Yes
Genes (14): ZRSR2, ETV6, U2AF1, WT1, SF3B1, EZH2, STAG2, RUNX1, DNMT3A, YES1, ASXL1, SRSF2, BCOR, TET2
